Paper: PMC8072203
Gene lists read by software from the paper's tables and supplementary files (Rummagene). Names were converted to human gene symbols, whatever the organism studied; row order is not kept.

Column: pnas.2009808118.sd14.xlsx-Dataset_S13-Unnamed_3
Genes (23): ADAMTS1, ABCA7, BIN1, EPHA1, TREM2, WWOX, ACE, OARD1, PICALM, CR1, IQCK, PTK2B, MS4A6A, CLU, SORL1, FERMT2, NYAP1, CASS4, ADAM10, SPI1, INPP5D, CD2AP, SLC24A4

Column: pnas.2009808118.sd11.xlsx-Dataset_S10-Unnamed_2
Genes (24): CLU, SPI1, CD2AP, ECHDC3, FERMT2, MS4A2, PTK2B, PICALM, ADAM10, BIN1, INPP5D, ABCA7, CR1, TREM2, ADAMTS1, IQCK, SLC24A4, HLA-DRB1, NYAP1, WWOX, SORL1, CASS4, ACE, EPHA1
